Gene lists read by software from the paper's tables and supplementary files (Rummagene). Names were converted to human gene symbols, whatever the organism studied; row order is not kept.

Genes (11): SOX11, BCL9, MYOCD, MYC, EPHB1, ASB2, CFLAR, POPDC1, SCN4A, WNT7A, SLC8A3
Column: fvets-09-933850.nxml--Unnamed_0
Caption: such as BCL9, SOX11, EPHB1, MYOCD, BVES, SLC8A3, ASB2, CFLAR, EPHB1, WNT7A, and SCN4A (**Table 3**)  List of 11 genes that exhibit a significant change in both m6A modification and mRNA expression related to muscle development in duck embryonic breast muscle tissuesBCL9MYCBVESSOX11SLC8A3ASB2CFLAREPHB1WNT7AMYOCDSCN4A

Genes (1599): TRIM29, NSD2, GJB5, SH3GLB2, CBLB, PRKAA2, FOXJ2, VPS37C, KLHL17, ZMPSTE24, GPR20, CTNNBL1, TNRC6A, SLC16A14, NKTR, FAT4, CHAF1A, VANGL2, IL17B, DNTTIP2, RGL1, USP19, FHDC1, TCEANC2, PCDH1, DHCR7, THADA, WARS1, UBAP2L, USP22, TIPE1, MYC, SLBP, TRIM71, PCDH12, FYB2, RPS7, FAM222A, SLC35E2B, GNB5, TMCO4, ANGEL1, PSMA4, PROSER2, TEAD1, KCNC2, ZFHX3, RIN2, CAPN2, CFAP57, ATG2B, GREB1L, MMGT1, SLC35F4, DACT2, TRIM37, NT5DC1, NDUFS6, GOT2, BIRC7, CERS2, BCO2, PGRMC1, XBP1, ATP10A, CSTF3, ANKRD54, CDH5, XRN2, PSMB7, ZNF217, TENT5C, SPPL2B, SEMA5B, AP3D1, LRRC38, NCALD, ACTR6, KCNK9, GP9, QRICH1, ZBTB37, DPP6, GJB7, SYNE3, CWH43, LRRN2, TOMM20, MPL, ERLEC1, FAT3, AMER1, MST1R, TMPRSS13, TPRA1, PSMC1, NR6A1, NAPEPLD, AAK1, FGG, DNAAF6, SLC35D3, CCT2, MYCBPAP, SLC35F2, PRKAG3, PIKFYVE, PEX26, POLR3A, THNSL2, GPR137B, KCNJ16, GSR, LSM11, SACK1A, ZFPM1, EXOC6, SLC35B2, AIDA, BTAF1, POP5, TECPR2, FAT2, RBFOX3, NAIF1, ARL2BP, TLK1, OSBPL11, HELLS, PIP5K1C, KLHDC1, LZTS1, LAMB1, MYNN, CHCHD3, TUT4, GLE1, ZFHX4, SATB2, FAM76A, GUCA1B, CCDC149, GPS1, CTDP1, TXLNG, ZUP1, SLC8A3, CBX4, BIRC6, ADAMTS8, COBLL1, PIK3R6, KCNK17, STK10, NPAT, ANAPC5, ASB2, SEPTIN9, TENM4, CDH20, ZNF451, RPL6, COG5, ERI1, FXR1, SFRP1, SHOX, OAF, ZNF395, OSBPL8, HHIP, EEF1AKMT1, NCOA4, UFD1, FAM135A, ETV5, OR51E2, CCDC28A, MAP7, POLN, PPIP5K1, NFATC3, RPL7, DYRK4, ZNF384, SLC9A8, KLHL2, MPRIP, ETV1, KCNC1, DAAM2, PHRF1, AFG2A, ADD3, ETS1, HIVEP1, NAA16, CSTB, ATL2, RNF152, NDUFA5, WNT7A, ARHGAP45, RBIS, DDB2, TBC1D1, CDKAL1, GEN1, FBXO34, CALML3, VPS18, ZNF536, ABTB2, BTG2, ADORA1, IRAK4, LMO4, PLN, RECQL5, XPNPEP3, MDGA1, MARCHF11, MORC2, TET2, PRICKLE2, CEP152, BRAP, MPP1, EAF1, SLC7A4, SSTR1, TNRC6B, LCP1, VASN, TATDN3, BLTP3B, MARCHF8, SH3RF1, PCDHB3, FGF4, PI4KB, MAP3K4, SCG2, ALX4, SFXN2, CTU2, SENP8, TFCP2L1, MED10, NTHL1, COPG1, RBBP5, NCF1, PRUNE1, ASH2L, OFD1, LYAR, NCAPD3, HMGB2, NSDHL, FZD3, TANC2, EIF4G1, SLC45A1, SCFD1, GZF1, TKFC, AKTIP, SLC25A25, RCC1, ZNF516, PRKCE, CTXN2, G2E3, GALNT5, DPM1, COQ8A, KDM5B, MSANTD1, CEP250, RBKS, JAKMIP2, KCNJ8, EDN1, JAG1, NOC4L, UHMK1, ZBTB7B, SHCBP1, CAMSAP2, MTUS1, SLC3A1, PSMD1, C6orf62, GNPTAB, GSKIP, IBTK, GOLGA4, ATN1, CCP110, CWC15, WDR3, PHF11, ADRA1B, WDFY3, GUCY1A1, TMEM39A, GPR63, AMOT, GTF2IRD1, UQCRB, CLASP1, CNTRL, KIZ, ING3, LAMP2, PCDH18, NSUN5, MDN1, HSCB, ADRB1, LYPD2, KIF17, CCSER2, LGR4, EIPR1, CARHSP1, NEXMIF, HYCC2, SMARCAL1, C11orf58, HTATIP2, LRBA, COXFA4, ARHGAP12, TMEM117, SYT17, SH3TC2, ATP5PF, PRKG1, CPQ, BMAL1, ROMO1, DERL1, SUCLG2, OSER1, ENDOD1, PSMC3IP, KBTBD8, ACKR3, IRF6, OXTR, KDM3B, DPY19L3, SMAP1, VPS51, MEGF9, ANAPC2, HIVEP3, AP3M2, LRRTM2, POLR3E, GALNT14, SLCO5A1, BRPF3, TMEM86A, DIO2, ITPR3, ERI2, NHERF1, DLGAP3, THSD7A, E2F2, SIM1, AMFR, VSTM5, TFPI2, MDH1B, PGAP6, PLEKHF1, ASTN2, NPAS2, LEPR, ZFYVE26, BCOR, ERGIC1, HACL1, C1orf115, LRRC45, CLPX, RHOV, RSPRY1, TMCC3, MED30, GRAMD1C, MAPKAPK3, SEMA6D, MYL3, CCDC14, ERCC3, MAL2, GPATCH3, SST, LETM1, TAPBPL, CCDC117, FAM117B, CBX7, MON1A, TOGARAM2, ANKRD33B, PTPRG, RFLNA, CPNE8, HYLS1, MANBAL, GPT2, PIK3CA, PCDH17, CDK9, COL6A3, MYH11, POLRMT, WSB1, POMGNT2, ZNF148, PPL, MGAT2, SPART, OLFML3, PLCD4, PIGA, XYLT1, FAR1, ZNF638, GEMIN2, LTBP2, TRPC4AP, HINFP, RNPS1, BPTF, ATL1, FAM184B, RNF214, TFG, DSCC1, BMERB1, FAM193A, MAPK8, PEMT, KDSR, PASK, PLEKHO1, DZIP1, SLCO3A1, NUDT15, ORAI1, KLF12, RMDN3, P4HTM, MFAP3L, PCDH7, DOP1A, CELSR1, KIF16B, PM20D1, TRIM9, CNPY3, UCK2, GEM, BRCA2, SMAD1, TSPAN5, ATXN1, GTF3C1, A4GALT, CRIPT, SUPT7L, SLK, TES, EPHB1, ARMH4, SHC1, SF3A3, AMBRA1, UCK1, VPS41, KLHL26, FBXL15, CKAP2, SKIL, SLITRK6, ST14, CPEB4, CERK, CDK5RAP2, EXOSC6, C1QB, IKZF1, MRPL19, CNOT6L, CEBPA, NIBAN2, HK3, KREMEN1, UPP1, FIG4, RABL6, KBTBD2, FHAD1, SPRTN, NIPAL3, CEP97, FAM81A, YBX1, PRPF4, EEA1, TTBK2, PIGF, SHROOM2, EXOG, SUPT3H, ILKAP, CTDSPL2, WNT16, FBXO21, PHTF1, IDH1, UBN1, EDC4, TOX2, UBA2, MBTPS2, NCOA2, NOL10, SDR42E1, COL6A2, ANGPT2, GPR155, POMT1, SLC37A3, MTERF3, FHIP2A, VPS53, MAN1C1, H6PD, CPSF7, HPCA, KLHL5, KCNS1, NRDE2, MND1, TCF7, SCAMP4, POLH, SLC15A4, PLEKHM3, OTUD3, KCNG1, PEAK1, ITPRIPL2, APPL1, BRCC3, EIF4ENIF1, NR3C2, NELFCD, INPP5E, CCNE1, C3orf38, DCUN1D2, SEC16A, MDFIC, N4BP3, ADGRL2, STON2, DSP, ZNF804A, DMAP1, CARD10, NBR1, RARS1, RTCA, JMJD6, MAOA, DNAJB4, CLIP2, RASGRP1, IPMK, ARHGAP23, ZMIZ1, CERCAM, RTN4R, KPNB1, TRPC3, HOXB1, NTMT1, SCAF11, UHRF1, EPHA3, E2F6, CENPN, DISP3, MAP3K7CL, PIDD1, NIPA2, DNAJC3, CCDC186, PRMT9, KPNA6, CGRRF1, NCOR2, GABRA3, DLGAP4, CPED1, SMARCC1, EME1, ZNF511, MRPS18A, DNAJB14, NAALAD2, PITPNM2, TPCN1, BRCA1, STAMBPL1, TFAP2C, DHX38, GAPVD1, IGSF9B, SUSD3, TRPS1, DENND5A, RIPOR1, TPT1, S100B, SLC7A6, AMOTL2, TAGLN3, MRAS, VSNL1, RWDD2B, CBX3, NHS, KCTD2, MIER1, GSG1, TTLL7, CYSLTR1, PLCL2, LOXL2, KBTBD4, NHSL1, CLCN7, USP35, ENTPD5, COPS7B, MOB2, TPR, ACSBG1, JADE3, CMC4, ABCD2, WFS1, JMJD1C, COL9A2, SLC8A1, NOL8, CDC14A, CEP350, TBP, FHIP1A, TRAF1, UBE2T, KCNB1, CALCRL, TP53INP2, CPNE1, RUSC1, PRRC2C, PKD2, PACC1, EVL, CTDSPL, PDZD11, CCDC50, FAM171B, PHLDB2, CHST10, SLC4A3, MYCBP2, USO1, INF2, ZBTB41, DDB1, SEC31B, BACH2, FBXO40, TMEM218, TRAPPC4, TRIM2, SLC25A6, BTBD8, SNCA, PHACTR3, SCARB2, DTD2, HSPA5, BARD1, GAB3, RBMS3, FOXO1, TRAF4, CACNA1B, CASP3, STOX2, PPP1R16B, MTRR, XKR6, SEPHS1, FAM204A, CSPG4, SNX13, FBRSL1, SCLT1, GUCA1C, JOSD1, NLGN3, ZBTB25, ATF7IP, NCKAP5, SCAPER, VWC2L, ABTB3, SYNPO2, RSRP1, EDA, ZAP70, BLNK, ITGA9, CYP2U1, CLCN3, LRFN2, FAM110D, L3MBTL3, R3HDM1, MEAK7, UTP3, SACK1H, VWC2, DLC1, RNF14, LTA4H, SENP5, PLAAT1, GPATCH8, RHEB, BCL9L, GPC1, SIRAL2, SH3BP4, HIPK1, SH3GL3, VTI1B, MID1, CDH4, EFCAB3, ELMO2, CHL1, METTL14, ARID2, GGA2, CEP20, ZNF385C, AKAP19, RLF, CFAP410, DENND2C, RUNDC3B, NSFL1C, ZBTB24, CEP43, RNF217, PGGHG, RERE, SPOPL, TACC3, GLI3, MYRF, MIPEP, LDLRAP1, HELB, LGALS3, GMPPA, FEM1B, LRRC8D, KLHL11, CH25H, PDE9A, NR4A3, SOX11, PHLPP1, MYLK4, IFT88, CAND1, MYOZ3, WDSUB1, SCNN1B, DNAAF10, SLC9A6, BCAS3, RPS11, VCF2, STPG1, OGA, TYRO3, ZNF410, SCCPDH, IFT38, CENPI, QTMAN, HEG1, ANKRD12, MCAT, ANKLE2, RAB2A, LRATD1, ZNF609, RPS20, CDC42EP3, PDCD6, ZNF341, ACP2, BOD1L1, CAMTA1, CASP8AP2, EYA3, NKAIN3, TMF1, SH3BGRL3, OSTC, EXD2, MMRN1, SLC26A2, ZBTB21, GJD2, DEGS2, ASMTL, MIGA2, NEU4, PCNT, RNGTT, MAP3K14, CNOT4, DCP1B, PMPCB, ZEB1, MATCAP1, CDK5R1, CCNK, PLEK, MYOC, SACS, WNK2, OTULIN, PRPF3, PIP4K2B, HOXB3, OGDHL, DCPH1, POT1, FOXO6, SNRNP48, FKBP14, TFAP2A, CHST9, LSS, SLC7A3, ADGRB1, YTHDF2, ARHGEF26, TNIP1, KCTD10, CHMP4C, MLXIP, CLEC16A, CUL4B, IGF2BP2, TSLIG2, PITX1, TSNARE1, PHACTR4, MYO9A, EED, RBM19, RBBP6, TFAM, TBX5, ARHGEF12, UBE2QL1, TRAF3, SPECC1, BCL9, HSBP1, FAM53B, MAML1, GMEB2, NSL1, MYOCD, KCTD17, TGFB2, CAPNS2, YAP1, CITED4, MRPL42, AGAP1, NOTCH2, SEPTIN8, MAP3K13, SREBF2, EVC, SNAPC4, SIPA1L2, COBL, TSLIG3B, PIGC, KCNG2, CASR, FAM222B, MRPS25, PSCA, AKAP11, PRRT1B, CEPT1, IQSEC3, FUNDC2, PCGF6, EIF2D, DEPDC7, PEX13, BMP3, BTBD17, HAUS8, SNX4, TMEM69, TMEM120A, ATP5PB, D2HGDH, ASXL2, ZNF706, RABEP1, NFKB2, PHF20L1, VPS35, SLC35C1, DUSP10, SLC45A3, NHSL3, C1orf21, ADAMTS18, GAREM1, TOP1MT, SPAG1, TOR4A, FGF18, SLC9A2, RCC2, TRERF1, SALL1, TMEFF2, FRMPD3, SNU13, WDR47, PIP5K1A, TBC1D9, ADGRG2, CHORDC1, ZCCHC2, EXOSC3, ATXN2, GPATCH2L, AGPAT4, ANKRD9, SLC6A15, SV2B, PTAFR, USP20, RAPGEF1, CLSTN3, PRDX4, MED1, ANK2, PURG, BAALC, ARIH1, CALM2, RPF1, IQGAP3, AKAP13, RB1CC1, PUM1, NECTIN1, LSM7, RAP2A, HS3ST6, INTS11, KTN1, EPB41L1, SPIRE2, IGSF10, ZNF710, SFN, SLC20A2, KCNB2, WDR86, SLC25A17, FBXW2, CNMD, PHETA1, ASPH, SETD1B, ARHGAP25, AGFG1, FAAH, NTF3, MCM10, RND3, TUFT1, B3GAT1, DISC1, CEP290, EMX2, NUP37, CREB5, SNAPC5, KCNS2, PANK4, SRGAP3, SLC25A5, TAF9, LAMC2, JPT2, SGSM1, TMEM132C, CIRBP, NPHP4, NYAP2, TULP3, PWWP2B, CRAT, MTA3, KIF14, ELK3, HOXB8, TC2N, RSPH1, EIF4E, NHSL2, CXCR6, FAM167A, OCIAD1, DHRS7, PLXNB2, RFX2, PXDN, TOR1B, JARID2, TAF13, TCEA1, VPS11, KCNV1, PDXP, TENM2, CENPU, CCN4, MRPL13, ZER1, FBLN1, AKIRIN2, MGA, SLIT1, OGFOD3, C6orf120, DUSP11, TMTC3, ACOT11, FOXS1, CRH, UBE2E3, PLA2R1, FBXO22, PLAGL1, RPS10-NUDT3, UACA, SCN4A, RSPO1, MKRN2, IRS2, RPA2, CHMP1A, ZNHIT3, ARID5B, HIPK2, MCM9, KAT2A, NT5DC3, IFIH1, ENDOG, HOXD10, REXO2, FIGN, OAZ1, WRN, PRKCZ, UTP25, ISLR2, FLVCR1, PPP1R8, ZC3H14, UBTD2, CARS1, PATZ1, MGST2, GTPBP1, CFLAR, TRMT9B, IGFBP1, ANKRD17, CACNB2, DPY19L4, USP31, SLF2, RBM6, BEND3, FARS2, ACP1, TGIF1, RIPK4, JCAD, TSKU, FOXA2, DTX4, ACTR5, GUCY1A2, TKT, PPHLN1, FBXL4, ZFAT, FAM120B, TTC39C, SLC38A4, ASCC3, ARL4C, GLA, MOXD1, GRIK1, ZC3H7B, DNAJC27, TMEM177, HTT, ANAPC13, MTERF2, IRAG1, CEP63, BNIP3, AGPAT3, HNRNPDL, SYTL4, DACT1, IRF2, FBXO8, AFF2, TRAF6, SAXO6, PHF12, TRIM8, FGL2, EFNB2, ANKRD37, AFDN, CEP170, FLT1, CHMP1B, FANCL, DSEL, PRRX1, TBCD, CDON, ROBO2, ADCY3, USP14, GMNN, ZNF711, ALDH18A1, PTGFRN, LRIG3, TNRC18, CAMKMT, CROT, PPM1G, FAM177A1, MKKS, LSM14B, CBR1, UTP11, NEK2, KAT14, TMED3, MIA3, SLCO4A1, FASTKD1, AXIN1, LRRC10B, WNT9B, CDCA8, DAG1, PHF20, IGSF3, WFDC1, DLG5, GRHL3, MTMR3, SEC14L5, YLPM1, SPTSSB, GMEB1, PLXNA2, GALNT13, EPN2, UIMC1, PTPRF, FES, SSTR4, CEP55, ABCB9, SLX4, IP6K2, TXNDC16, SLC35H1, GBF1, TFIP11, TMEM53, ALG12, NRG3, PAAF1, RARB, TMEM184A, NUDT21, TLN2, TUBB4B, AMIGO2, TOM1, DNAJC17, CAND2, ZBTB16, DHX30, GPR176, MBD5, MRTFB, BMPR2, PRDM4, FAF2, SLAIN2, MPP3, SOX8, SORCS1, CCSER1, SEPTIN6, TERF2, LARP7, STK11, PAPPA, DGCR2, FAM110B, P2RY10, NUDT14, CREB3L2, ZHX3, LRRTM4, TP53BP2, ENPEP, IMMT, SEPTIN11, BCL11A, CEP19, DACH1, SMG7, IQUB, TMEM63B, CYLD, ATP11C, PAN3, TRIP11, RUVBL1, BMP2K, ADNP2, PANX2, USP5, HDX, PIK3CG, LRRC75A, PSME3IP1, DUSP6, CNNM2, MTPN, SPDL1, CIDEA, KLHL36, ATM, BMP15, TSHZ3, KIAA0232, ARHGAP10, NFKBIZ, VTI1A, LRRN4, NDUFB3, TIRAP, TIAM2, POP1, APPL2, PHF3, STIM1, KLHDC4, MICU1, IFT57, HIP1R, POPDC1, NEO1, FLNB, PTK7, FOXF1, NRROS, SLC13A3, CLUH, IRX3, B3GNT7, ZC3H12A, LRRCC1, PIK3CD, C3orf70, SHOX2, ERC1, FBXW5, DENND5B, MYB, CKAP5, MN1, TBC1D14, FHOD3, MAPK1IP1L, HEATR6, DRD3, WAPL, ERAL1, SYNGR1, MRPL22, PLCH2, EPS8L2, PSMB4, LCK, DRAXIN, PIP4K2A, CHUK, MTFR1, ADIPOR2, PCYT1A, SATB1, CLIP1, SYNPR, TPM3, NXPE3, SLITRK3, FAM13A, RPL24, COLEC10, SPIRE1, STRADB, RFWD3, PYROXD1, SLC39A14, GPR37, VANGL1, IL17D, TP53RK, TTI1, CAMSAP1, HSD11B2, UBE3C, TNC, SLC16A10, VWF, BHLHE41, PER3, SEMA5A, WTIP, ATXN10, SH3GLB1, HIVEP2, ARHGAP31, CREM, ZNF652, GLB1, NTMT2, TPCN2, CHD7, TNFRSF21, SLC2A12, EXTL3, GPM6A, ZNF469, SRSF10, SIAH3, CIT, SYN2, CRYBG1, NELFB, COL16A1, C19orf12, LRFN5, RIBC2, SAPCD2, C1S, STOX1, PLA2G15, TATDN1, YIPF6, TBC1D4, ZDHHC17, CHD9, BCL7B, TIMM22, EXTL2, BLM, SAMD11, CHST1, CD83, MRPL40, KANSL1, TTBK1, DHX58, PREX1, OMA1, SLC1A4, ZNF654, THBS2, VPS26B, RAB11FIP3, SYNRG, ASB6, ARF1, NRP2, TTPAL, YIPF5, KAZN, RYR3, AGO4, DNMBP, ARL11, MGP, ZNF687, BMP7, VEGFC, MTMR10, LRTM2, CDK1, ST6GAL1, YTHDF1, ARID3B, ABCC9, WNT10A, RGS3, KATNA1, TIPARP, ACBD3, ULK2, DHX8, PCNX1, BTG1, PACSIN1, FAABTP, ST3GAL1, SMAP2, FGD5, BAZ2B, DNAJC6, KIF2C, PSMA7, MFAP3, ANKS1A, EIF5, APOO, NUP107, TDP1, SERINC1, SFSWAP, MMEL1, CHAMP1, VPS36, LDLRAD3, KIAA1217, ADARB1, ROCK1, NDUFA10, PPIE, CEP83, NRXN1, TAF15, PSEN1, FHOD1, SMNDC1, ROBO1, LRRC8C, DCDC2B, ETV6, KIAA1549, PSPH, YES1, LATS2, HIF1AN, ASH1L, SEC61A2, IQGAP1, GPR34, RNF144A, PIM3, USP45, MARK3, FBXO16, MSH6, LSP1, OGFOD2, MYCN, MICAL3, VIRMA, KIFC3, RBM34, DAGLA, PELI1, TECPR1, PSMD2, LRRC8A, EPHB3, PREPL, MRRF, SEC22A, NCAPG, ASIC2, ABHD10, RUBCNL, THUMPD2, NTRK3, YAF2, CYP1B1, PRR5L, FKBP5, ZNF423, CAPN15, INHBA, RIC3, ZIC1, DNAI7, MASP1, ESRP1, COPS7A, CTSB, RAD54L2, TEDC1, POLR1B, AKAP1, KLF11, FOXO3, APOD, FLRT2, PARP11, TEX14, PPP2R3C, MMP17, FILIP1L, ART4, EEFSEC, EXOSC7, ELOC, LUZP1, BORA, HMGN1, URB1, SLC35A3, MTF1, BHLHE40, NCSTN, RABIF, PPAT, ARHGAP21, HMGB1, KIF7, DGLUCY, APLP2, GINS2, UQCRC1, MYO9B
Column: Table_1.XLSX-Sheet1-Unnamed_7
Caption: between the E19 and E27 stages was compared to identify the abundance differential peaks (**Supplementary material 1**)  Click here for additional data file

Paper: PMC9637736
